Gene lists read by software from the paper's tables and supplementary files (Rummagene). Names were converted to human gene symbols, whatever the organism studied; row order is not kept.

Genes (14): BCL2L10 CDH1 FZD2 GATA3 GPC4 MELK MGAT5 MSH2 PIM1 RAD50 RYK STYX THOC6 VDAC2
Column: 12864_2018_4883_MOESM5_ESM.docx-0-Genes_Name
Caption: and cell communication (Fig. 4c). The genes related to growth, such as gpc4, stat3, mgat**5**  Several growth-related genes showed BSB-ELD in the two types of hybrids. (DOCX 15 kb)

Genes (87): ABCC5 AGAP2 AKAP1 AKT1 ALG13 BCL2L10 BRAF C4A CAMK1 CAPN9 CCT2 CENPT CEP162 CHRM1 CHRND CHST14 COX6A1 CRABP2 CTSF CYBRD1 DES DNAJB14 DNMBP DSG2 EIF2AK3 ELOVL1 F10 FMN2 FOS FYN GNG5 GPKOW GPR61 GRIN2D HHIP HS6ST1 HSPA13 IDUA IGF2BP3 ITGA1 ITGB3 KANSL1 KCNH1 KCNJ8 KIFC1 KLC1 KRT2 MDM2 MEIS1 MELK MKI67 MMP14 NACC2 PCLO PHKG1 PHRF1 PHYH PLG POFUT3 PPP2R3A PRC1 PSMA3 PSMB2 PSMB3 PTPRD RAB10 RAB43 RAD50 RASGRP2 RRM2 SENP7 SGSH SNX14 SPDEF SRP19 SSRP1 TCN2 TP53I3 TPM4 TRIM36 TSPAN14 TTBK2 UBC XRCC1 YWHAE ZBTB37 ZFHX4
Column: 12864_2018_4883_MOESM4_ESM.xlsx-2nBY-YB-KO_Name
Caption: hybrids and found that most parental-ELD genes were heritable between 2nBY and 3nBY (Fig. **4**)  Annotations and GO functions of ELD genes in both types of hybrids. (XLSX 273 kb)

Genes (21): ABCB6 ADAMTS15 AKT1 CBL CBR1 COX6A1 CTRB1 DES FMN2 GPR52 HHIP NACC2 PCLO PLG RASGRP2 RDH12 RNH1 SRP19 SSRP1 TPCN1 TRIM16
Column: 12864_2018_4883_MOESM4_ESM.xlsx-3nBY-YB-KO_Name
Caption: hybrids and found that most parental-ELD genes were heritable between 2nBY and 3nBY (Fig. **4**)  Annotations and GO functions of ELD genes in both types of hybrids. (XLSX 273 kb)

Genes (1722): A2M AAAS AASS ABCA1 ABCB10 ABCB6 ABCB7 ABCC10 ABCC12 ABCC4 ABCC5 ABCE1 ABCF2 ABCG2 ABHD11 ABHD12 ABHD4 ABI2 ABL1 ABL2 ABTB2 ABTB3 ACAA2 ACACA ACADSB ACLY ACOT11 ACOT9 ACP2 ACP6 ACSF3 ACTC1 ACY1 ADAM12 ADAMTS12 ADAMTS15 ADAMTS8 ADAMTS9 ADCY1 ADCY2 ADCY3 ADCY5 ADCY7 ADGRB3 ADGRG2 ADGRL2 ADM ADO ADORA1 AFF3 AFMID AGAP2 AGFG1 AGK AGMO AGPAT5 AGTR1 AGXT AHR AIF1 AKAP1 AKAP13 AKAP6 AKT1 ALDH7A1 ALG10 ALG11 ALG12 ALG13 ALG14 ALG2 ALG8 ALG9 ALK ALKBH5 ALKBH7 ALMS1 ALOX5 AMER1 AMOT AMPH ANAPC5 ANGPT2 ANKK1 ANKRD28 ANKRD44 ANKRD52 ANP32B ANPEP ANXA4 ANXA5 AP1G1 AP1S3 AP2M1 AP2S1 AP4E1 AP4M1 APC APC2 APEH APEX1 APLF APLP2 APOB AQR ARAP1 ARF1 ARF3 ARF4 ARF6 ARFGAP1 ARFRP1 ARHGAP35 ARHGAP5 ARHGEF10 ARHGEF11 ARID2 ARIH1 ARIH2 ARL1 ARL15 ARL3 ARL5A ARL5B ARMC1 ARPC3 ARPC4 ARPC5 ARX AS3MT ASAH1 ASAH2 ASB1 ASB13 ASB14 ASB16 ASB3 ASB6 ASB7 ASB8 ASCC3 ASPG ASPNAT ATF1 ATF6 ATG13 ATG3 ATG7 ATP13A1 ATP13A2 ATP2A1 ATP2A2 ATR ATRIP ATRX ATXN10 ATXN7L3 AVPR1A AXIN1 B3GALT6 B3GAT2 B3GNT5 B3GNT7 B3GNT9 B4GALNT3 B4GALT1 B4GALT2 B4GALT3 B4GALT7 B9D1 BACE1 BAG1 BAG4 BAG5 BAIAP3 BBIP1 BCAM BCAS2 BCKDK BCL2 BCL2L10 BICD1 BLOC1S4 BMP8B BMPR2 BNIP2 BNIP3L BOK BORA BPGM BRAF BRAP BRCC3 BRD2 BRD4 BRD8 BRDT BRF2 BRMS1 BRPF1 BRPF3 BTBD10 BTBD7 BTBD9 BTD BTN1A1 BUB3 BUD23 C1QTNF6 C4A CABIN1 CACNA1A CACNA1E CACNA2D3 CACNA2D4 CACNB1 CACNG6 CAD CALCA CALR CAMK1 CAMK2B CAND1 CANX CAPG CAPN1 CAPN10 CAPN2 CAPN5 CAPN7 CAPN9 CAPZB CASK CASP10 CASP7 CASP8 CASR CAST CBL CBR1 CBX7 CCDC15 CCDC61 CCDC92 CCHCR1 CCNB1 CCND2 CCNG1 CCNH CCNT1 CCR6 CCS CCT2 CCT4 CCT5 CCT6A CCT7 CD109 CD200 CD2AP CDAN1 CDC25B CDC42 CDC7 CDC73 CDH1 CDH18 CDH6 CDK2 CDK4 CDK5 CDK6 CDK9 CDT1 CELSR2 CENPE CENPI CENPK CENPL CENPT CEP162 CEP170 CEP19 CEP192 CEP57 CEP63 CEP70 CEP72 CEP78 CEP97 CEPT1 CERT1 CFL1 CFP CHAF1A CHAF1B CHCHD6 CHD1 CHD6 CHD7 CHID1 CHMP2A CHMP2B CHMP7 CHPF2 CHRDL2 CHRM1 CHRNA7 CHRND CHST11 CHST14 CHST8 CIB1 CIT CKS1B CLASRP CLCN1 CLCN2 CLEC16A CLK1 CLN5 CLN8 CLTC CLYBL CMC1 CNBP CNDP2 CNGA3 CNGB1 CNTFR CNTN3 CNTNAP2 CNTROB COBL COPA COPE COPG1 COQ6 COQ9 CORO1A COX10 COX15 COX17 COX20 COX5A COX6A1 COX7A1 COX7B CPA6 CPN1 CPT1A CPVL CPXM2 CRABP2 CRBN CREB3 CREM CROT CSNK1E CSNK2B CSPG4 CSPP1 CSTF1 CTBS CTDSPL2 CTNNB1 CTNND1 CTNS CTRB1 CTSA CTSB CTSC CTSF CTSO CTSS CTSZ CUL2 CUL3 CUL5 CWC15 CWC22 CYB561A3 CYB561D2 CYBRD1 CYCS CYP2R1 CYP4B1 DAG1 DAPK1 DAXX DCAF11 DCAF13 DCAF15 DCAF4 DCK DCP2 DCTN4 DCTN5 DDB1 DDHD1 DDHD2 DDO DDX17 DDX39A DECR1 DEK DES DET1 DGAT2 DHCR24 DHRS13 DHRS7 DHX16 DHX30 DHX32 DLG1 DMD DNAJA1 DNAJA2 DNAJA3 DNAJB1 DNAJB11 DNAJB14 DNAJB2 DNAJB5 DNAJB6 DNAJB9 DNAJC1 DNAJC10 DNAJC11 DNAJC13 DNAJC14 DNAJC16 DNAJC17 DNAJC18 DNAJC28 DNAJC3 DNAJC30 DNAJC4 DNAJC6 DNAJC9 DNM1 DNM1L DNMBP DNMT3B DNTTIP1 DOCK2 DOCK3 DOCK4 DOK1 DPH6 DPM1 DPM3 DPP9 DPYD DRD4 DSCAM DSG2 DSN1 DSP DST DUS2 DVL1 DYRK1A DYSF E2F3 E2F6 ECE1 ECH1 ECHS1 EDC3 EDEM1 EDEM2 EDF1 EEF2 EFTUD2 EGR3 EHD1 EHD4 EI24 EIF2A EIF2AK1 EIF2AK3 EIF2B1 EIF2B4 EIF2B5 EIF2S1 EIF2S2 EIF2S3 EIF3A EIF3B EIF3C EIF3G EIF3H EIF3I EIF3J EIF3K EIF3M EIF4B EIF4E EIF4G1 EIF5 EIF5A ELL ELOB ELOC ELOVL1 ELOVL4 EMD EML3 EML6 ENPP2 ENPP5 EOGT EP400 EPHX1 EPO EPRS1 EPS15 ERAP1 ERF ERN1 ESS2 ETFDH ETV5 EXT1 EXTL2 EZH2 EZR F10 F7 F8 F9 FABP3 FADD FAM234A FAM32A FANCA FANCC FANCD2 FANCI FARP1 FASTKD2 FBN1 FBXL12 FBXL14 FBXL17 FBXL3 FBXO10 FBXO11 FBXO16 FBXO22 FBXO28 FBXO3 FBXO30 FBXO31 FBXO34 FBXO4 FBXO6 FBXO8 FBXO9 FBXW5 FDFT1 FDPS FEM1B FGD1 FGD4 FGFR1 FKBP2 FLAD1 FLNA FMN1 FMN2 FNTA FNTB FOS FOSL1 FOXO1 FPGS FRAT2 FRS2 FTCD FUBP1 FUCA1 FUNDC1 FUT8 FXN FYN FZD2 FZD3 FZD6 G3BP1 G6PC1 GABPA GABPB1 GADD45A GAK GALK2 GALR2 GANAB GANC GAPDHS GART GAS1 GATA3 GBA2 GBF1 GCLC GCNT4 GDE1 GEMIN5 GGCX GGH GGPS1 GHR GHRHR GHSR GIT1 GIT2 GK5 GLCE GLI2 GLRA1 GM2A GNA11 GNA13 GNAQ GNB1 GNB2 GNB4 GNE GNG3 GNG5 GNG7 GNPAT GNS GOT1 GOT2 GPAA1 GPC4 GPC6 GPKOW GPR151 GPR161 GPR183 GPR22 GPR52 GPR61 GPS2 GPSM2 GPX4 GRB2 GRHPR GRIA1 GRIA2 GRIA3 GRIA4 GRID1 GRID2 GRIK1 GRIK5 GRIN1 GRIN2A GRIN2B GRIN2D GRM5 GSK3B GTF3C1 GUCA1A GYS1 GZMB H6PD HABP4 HACL2 HADH HADHA HADHB HAPLN3 HASPIN HAUS1 HAUS4 HAUS5 HAUS6 HAUS8 HBS1L HDAC6 HDAC9 HECTD2 HECTD3 HECW1 HECW2 HELB HELQ HERC3 HERC4 HGF HHEX HHIP HIF1A HM13 HMGA1 HMGB2 HMGCR HMGXB4 HNRNPA0 HNRNPC HNRNPK HNRNPL HNRNPM HNRNPU HOMER1 HOOK2 HOOK3 HPGD HRAS HS2ST1 HS6ST1 HS6ST2 HSD17B4 HSD3B7 HSF2 HSPA13 HSPA4 HTATIP2 HTR7 HUS1 HYKK HYLS1 HYOU1 IDS IDUA IGF1R IGF2BP2 IGF2BP3 IGF2R IGFBP3 IGHMBP2 IGSF11 IL4R ILF3 INCENP ING3 ING5 INO80D INPP4A INSR INTS10 INTS12 INTS2 INTS3 INTS5 INTS7 INTS9 IPO8 IQGAP1 IRAK1 IRAK3 IRAK4 IRF2 IRF6 IRS1 IRS2 ISG20L2 IST1 ISY1 ITGA1 ITGA4 ITGA5 ITGA6 ITGA8 ITGAE ITGAV ITGB1 ITGB3 ITGB5 ITGB6 ITK ITLN1 ITM2B ITPK1 JAK1 JAK2 JAM3 JAZF1 JUN JUNB JUND KALRN KANSL1 KATNA1 KBTBD11 KBTBD2 KBTBD3 KBTBD4 KBTBD8 KCNA2 KCNG3 KCNG4 KCNH1 KCNH2 KCNH4 KCNH5 KCNH6 KCNJ2 KCNJ8 KCNK1 KCNMA1 KCNN2 KCNQ5 KCNT1 KHDRBS1 KHK KIF14 KIFC1 KLC1 KLF15 KLF3 KLF4 KLHL14 KLHL15 KLHL17 KLHL32 KLHL38 KLHL7 KMO KMT2A KMT2C KMT2E KMT5A KPNA1 KPNB1 KRIT1 KRT1 KRT2 KTN1 LACTB LAMC1 LAP3 LARGE1 LARP7 LCP2 LCT LDLR LEMD3 LEO1 LEPR LIG1 LIG3 LIMK2 LITAF LMBRD1 LMNB1 LPGAT1 LRSAM1 LSM1 LSM2 LSM4 LTBP1 LTC4S LUC7L2 LY75 M6PR MAFB MAGT1 MAK MAN2B2 MAP4 MAP7 MAP7D3 MAP9 MAPK7 MAPK8 MAPKAPK2 MARCKS MARK1 MATR3 MAX MBD3 MBNL1 MBOAT7 MBTPS1 MBTPS2 MCL1 MCM10 MCM8 MCM9 MCPH1 MDH1 MDH2 MDM2 MEAF6 MECP2 MED1 MED12 MED13 MED15 MED17 MED18 MED20 MED24 MED25 MED26 MED27 MED28 MED30 MED4 MED7 MEIS1 MELK MFAP1 MGAM MGAT1 MGAT3 MGAT5 MGRN1 MINK1 MINPP1 MIPEP MIS12 MKI67 MKKS MLF1 MLH1 MLX MMD MMP11 MMP14 MMP15 MMP17 MMP25 MMUT MOV10 MPDU1 MPV17 MPV17L MPZ MRE11 MRPL44 MRPS34 MSH2 MSH3 MSL1 MSL2 MSN MT-CO1 MT-CO3 MTMR14 MTMR9 MTX1 MUC2 MUL1 MUS81 MUTYH MVP MX1 MYBPC2 MYC MYD88 MYL6 MYLK MYO10 MYO15A MYO16 MYO5A MYO6 MYSM1 NACC2 NAE1 NAGPA NANP NAPEPLD NASP NAV1 NAV2 NAXD NBR1 NCAM1 NCAPH2 NCK1 NCSTN NDST1 NDST2 NDUFA10 NDUFA3 NDUFA5 NDUFA9 NDUFB10 NDUFB11 NDUFB5 NDUFC2 NDUFS2 NDUFS4 NDUFS7 NDUFV1 NDUFV2 NEDD1 NEDD4L NEIL1 NEIL3 NEO1 NEU1 NF1 NF2 NFAT5 NFIA NFKB2 NFYA NFYB NFYC NID1 NIM1K NIN NIPA1 NKTR NKX6-3 NLK NLRX1 NMNAT1 NMUR1 NNT NOCT NOS2 NOSIP NPB NPC2 NPEPL1 NPM1 NPY NR1D2 NRBP1 NRDC NRF1 NRG2 NRG3 NRIP1 NRP1 NRP2 NTF3 NTF4 NUDT14 NUDT8 NUMBL NUP133 NUP153 NUP188 NUP37 NUP43 NUP85 NUP88 NXPH2 OBSCN OBSL1 OCLN OFD1 OGG1 OPN1SW OPRL1 ORAI2 ORC1 ORC2 ORC3 ORC4 ORC5 OS9 OSMR OTUB1 OTUD3 OTUD4 OTULIN OXCT1 P2RX4 P2RX7 P2RY4 PAF1 PAGR1 PAICS PAIP1 PAK1 PAK2 PALM2AKAP2 PAN2 PAOX PARG PARN PASK PAXBP1 PBK PBX1 PBX3 PCF11 PCLO PCNA PCSK7 PCYT1A PDCD10 PDCD4 PDE12 PDE2A PDE3B PDE4DIP PDE6A PDE6D PDE7A PDIA5 PDP1 PDPK1 PDSS1 PDSS2 PER1 PET117 PEX10 PEX11B PEX13 PEX14 PEX16 PEX19 PEX26 PEX3 PFDN2 PFDN4 PFKFB1 PFKFB3 PFKFB4 PGM2 PGM2L1 PHACTR3 PHACTR4 PHAX PHB1 PHB2 PHF20 PHKG1 PHPT1 PHRF1 PHYH PIAS1 PIAS2 PIAS4 PIGB PIGF PIGG PIGL PIGM PIGN PIGT PIGU PIGV PIKFYVE PIM1 PIM3 PIN1 PIPOX PITX2 PKD2 PKDCC PKN1 PKP1 PLA1A PLAG1 PLCL2 PLG PLK1 PLOD1 PMAIP1 PMS1 PNN PNPLA4 PNPLA8 POC5 PODXL2 POFUT3 POLA1 POLA2 POLB POLD2 POLE POLE2 POLE3 POLG POLG2 POLH POLI POLK POLL POLM POMK POP1 POR POT1 PPIF PPIL3 PPME1 PPP1R18 PPP1R26 PPP1R35 PPP1R3A PPP1R9B PPP2R3A PPP4C PPP4R1 PPP4R2 PPP5C PRAG1 PRC1 PRCC PRDM4 PRDX1 PREP PRF1 PRKCD PRKCE PRKCH PRKCSH PRKCZ PRKD1 PRKDC PRKG2 PRMT1 PRODH PROKR2 PRP4K PRPF31 PRPF38A PSD PSENEN PSMA1 PSMA2 PSMA3 PSMA4 PSMA6 PSMA7 PSMB2 PSMB3 PSMB4 PSMB5 PSMB6 PSMC3IP PSMD10 PSME2 PSME4 PSMF1 PTAR1 PTCD3 PTCH2 PTDSS1 PTEN PTGES3 PTGFRN PTP4A2 PTPN20 PTPN23 PTPRD PTPRE PTPRG PTPRK PTPRN PTPRR PTPRU PUDP PUF60 PUS10 QKI RAB10 RAB11A RAB11B RAB12 RAB13 RAB14 RAB18 RAB1A RAB21 RAB23 RAB24 RAB27B RAB39B RAB3GAP1 RAB43 RAB4B RAB5A RAB5B RAB5C RAB6A RAB6B RAB7A RAB8B RABGGTA RABGGTB RAC1 RACK1 RAD18 RAD50 RAD51 RAD52 RAD54B RAF1 RALB RALBP1 RALGDS RAN RANBP3 RANGAP1 RAP1A RAP1B RAP2C RARRES2 RASAL1 RASAL2 RASGRF1 RASGRP2 RASL10B RASL11A RASL11B RASSF1 RASSF3 RB1 RBL1 RBL2 RBM15 RBM26 RBM4 RBM7 RBSN RDH10 RDH11 RDH12 RECQL RECQL5 RELA RENBP RERE RERGL RETSAT RFC1 RFT1 RFWD3 RFX5 RFXANK RGL2 RGMA RHBDD1 RHOA RHOBTB3 RIF1 RIMBP2 RIPK2 RIPK4 RNF11 RNF114 RNF121 RNF146 RNF167 RNF20 RNF216 RNF31 RNF5 RNH1 RNLS RNMT RNPC3 RNPEP ROBO1 ROBO2 ROCK2 RP1 RP2 RPP25 RRH RRM1 RRM2 RRP8 RSF1 RSKR RTEL1 RTTN RYBP RYK RYR3 SAP130 SAP30 SARDH SCN1B SCN3B SCN8A SCYL1 SCYL3 SDC2 SDC4 SDCCAG8 SEC24B SEC61A1 SELENBP1 SEMA3B SEMA3F SENP1 SENP3 SENP5 SENP6 SENP7 SERBP1 SERPINE2 SETDB1 SETMAR SF3B6 SGK1 SGK3 SGPP1 SGSH SGTA SHANK2 SIAE SIAH1 SIAH2 SIK2 SIKE1 SIN3A SLBP SLC16A13 SLC16A9 SLC22A17 SLC25A44 SLC25A46 SLC35A2 SLC35A4 SLC35A5 SLC35B1 SLC35E1 SLC35E3 SLC35H1 SLC43A3 SLC45A3 SLC4A7 SLC52A3 SLC6A2 SLC7A6 SLIT1 SLK SMAD4 SMAD5 SMARCAD1 SMARCE1 SMC1A SMC4 SMG9 SMPD2 SMPD3 SMPD4 SMU1 SMUG1 SNAP23 SNAP29 SNAPC3 SND1 SNIP1 SNRK SNRNP70 SNRPA SNX14 SNX15 SNX27 SNX4 SOD1 SORT1 SP2 SP5 SPART SPATA2 SPDEF SPG21 SPG7 SPINT1 SPO11 SPOCK1 SPOP SPTA1 SPTB SRD5A2 SREK1 SRF SRMS SRP19 SRP72 SRPK1 SRSF10 SRSF11 SRSF2 SRSF3 SRSF7 SSNA1 SSR2 SSR3 SSR4 SSRP1 SSTR2 SSU72 ST3GAL2 ST3GAL3 ST8SIA1 STAB1 STAM STAT3 STAT5A STAT5B STAU1 STIL STIM1 STIP1 STK16 STMN1 STRBP STX17 STX4 STX5 STX6 STXBP5 STYK1 STYX SUFU SUGCT SUPT7L SUZ12 SV2A SVIL SVIP SYF2 SYMPK SYNE1 SYNE2 SYNM SYT1 TACC1 TAF1 TAF1B TAF2 TAF3 TAF4 TAF5 TAF6 TAF7 TAF8 TARBP2 TAT TBC1D1 TBC1D5 TBX2 TC2N TCF7L2 TCN2 TDP1 TDRD12 TDRD9 TECPR1 TEF TFB2M TFCP2 TFDP1 TFEC TFG TFIP11 TGFA TGFBR2 TGFBR3 TGM1 TGM2 THOC1 THOC2 THOC5 THOC6 THOP1 THRAP3 THTPA TIAM1 TIAM2 TIMM17A TIMM21 TIMM23 TIMP3 TMEM126A TMEM17 TMEM216 TMEM231 TMOD1 TMPRSS3 TNIK TNNI3K TNPO2 TNS1 TOB1 TOMM20 TOMM34 TOMM40 TOP2A TOP3A TP53I3 TP53INP1 TP63 TP73 TPCN1 TPM3 TPM4 TPX2 TRAF2 TRAF3 TRAF6 TRAK1 TRAM1 TRHDE TRIM13 TRIM16 TRIM35 TRIM36 TRIM45 TRIM8 TRPC4AP TRPM3 TRRAP TSC1 TSLIG3B TSPAN11 TSPAN14 TSPAN15 TSPAN3 TSPAN5 TSPAN9 TSR1 TSR3 TTBK2 TTC19 TTC3 TTL TTLL1 TTLL11 TTLL4 TUBB TXNDC12 TYW1 TYW3 U2AF1 U2AF2 U2SURP UAP1 UBC UBE2O UBE2Q1 UBE2V1 UBE3B UBLCP1 UBR2 UBR3 UBR7 UBTF URB2 URI1 USE1 USP19 USP30 USP34 USP48 UST UTP18 UTP20 VAMP2 VAMP3 VAMP4 VAMP7 VAPA VAV1 VCL VDAC2 VDAC3 VKORC1 VPS13D VPS26A VPS28 VPS29 VPS35 VPS4A VTI1B VWF WAS WASF2 WASF3 WASHC1 WDR83 WDTC1 WEE1 WT1 WWOX XBP1 XPA XPNPEP2 XPO5 XPOT XRCC1 XRCC2 XRCC3 YES1 YKT6 YLPM1 YWHAE ZAP70 ZBTB1 ZBTB11 ZBTB2 ZBTB25 ZBTB26 ZBTB3 ZBTB34 ZBTB37 ZBTB39 ZBTB40 ZBTB47 ZBTB5 ZC3H18 ZFAND4 ZFHX4 ZFR ZFYVE1 ZFYVE27 ZNF592 ZW10 ZWILCH ZYX
Column: 12864_2018_4883_MOESM3_ESM.xlsx-Annotation-KO_Name
Caption: to be coexpressed in the parents and the two types of hybrids (Additional file **3**)  Expression level and annotated information of coexpressed unigenes between the parents and two types of hybrids. (XLSX 3190 kb)

Paper: PMC6030793
